Paper: PMC9986671 (part 53 of 57)
Source: Rummagene, which extracts columns of genes from supplementary tables. Genes are given as human symbols even where the study used another organism, and not in the table's order.

Column: 41598_2023_30892_MOESM3_ESM.xlsx-GSE140829-Unnamed_25
Caption: infection (Fig. 1a and Supplementary 1). Pathway Analysis of upregulated genes showed AGE-RAGE and p5**3**  Supplementary Information 3
Genes (55): ACTB ACTL6A ARCN1 ATXN2L BAZ1A CDC26 CNPY3 CTNNBIP1 DMTF1 DYSF ECE2 ELP4 FADD FAH FBXW9 FLNA FOS G6PC3 GLYCTK GTF3C5 HNRNPAB HNRNPL IKBIP INO80 ITPK1 MCRS1 MED10 NKRF NOC4L NRDC NUDT21 OSBP PDCL3 PEX13 PGAM1 PKN1 PKN2 PRMT7 RABAC1 RPLP1 SERBP1 SFXN5 SHC1 SIRT2 SRSF8 STX5 TBXAS1 TKT TOM1 TRIM8 TSC22D4 TUBA1A UGP2 UROS ZNF655

Column: 41598_2023_30892_MOESM3_ESM.xlsx-GSE140829-Unnamed_26
Caption: infection (Fig. 1a and Supplementary 1). Pathway Analysis of upregulated genes showed AGE-RAGE and p5**3**  Supplementary Information 3
Genes (48): ABCF2 AIFM1 APEX2 ARHGAP1 BCAS3 C1RL CABLES2 CAMLG CCDC97 CCNL1 CNPY3 CORO1B DMTF1 FAM234A FASTK FBXO11 FBXW2 FHL3 FOS HNRNPL IP6K2 LIN37 MAP3K7 MDH1 MED24 MYD88 NRDC NUDT21 OGT PECR PEX14 PNKP PRPF31 REL RFXANK RPL12 RPS2 RPS27A SH3BGRL3 SH3BP1 SRSF7 TALDO1 TOM1 TUBA1C UBAP2 UBP1 VWA5A ZNFX1

Column: 41598_2023_30892_MOESM3_ESM.xlsx-GSE140829-Unnamed_27
Caption: infection (Fig. 1a and Supplementary 1). Pathway Analysis of upregulated genes showed AGE-RAGE and p5**3**  Supplementary Information 3
Genes (52): ABCC10 ACTL6A ACTN4 AKIRIN2 ARID4B ARL3 ASAH1 ATXN2L BCLAF1 BID CAPZB CNPY3 CPNE2 DHPS DNAJB6 ECE1 EXOC4 FAM13B FARSA FBXO11 FBXW9 GMIP HADHB HMGN2 HSP90B1 HSPA1L INO80B JOSD2 MDH1 MKNK1 NRDC OSBP PHF5A PINK1 PKN2 PLOD1 RFXANK SAMD4B SH2B2 SIRT2 SLC25A1 SLC39A3 SRSF7 SRSF8 TANK TOM1 TRIB1 TUBA1A UCK2 UTP6 VPS13A ZNF79

Column: 41598_2023_30892_MOESM3_ESM.xlsx-GSE140829-Unnamed_28
Caption: infection (Fig. 1a and Supplementary 1). Pathway Analysis of upregulated genes showed AGE-RAGE and p5**3**  Supplementary Information 3
Genes (50): ACTL6A ANAPC7 ANKIB1 ARPC1B ASB6 ATXN2L BCAS3 BMF BTK CCDC6 CPNE2 CSTB DMTF1 EEF1B2 FBXW2 FOS G6PC3 GBA1 HNRNPA3 LIG3 LIN37 MAP3K7 MED15 MICAL1 NKRF PEF1 PGD PIM2 PMPCB RABGGTB RELA RFXANK RNASEK RPS2 SERTAD2 SH2D3C SLC27A1 SMARCC2 SNX14 TBL2 TFIP11 THADA TMEM120A TOM1 TUT1 UBE2D3 ZNF408 ZNF668 ZNF79 ZNFX1

Column: 41598_2023_30892_MOESM3_ESM.xlsx-GSE140829-Unnamed_29
Caption: infection (Fig. 1a and Supplementary 1). Pathway Analysis of upregulated genes showed AGE-RAGE and p5**3**  Supplementary Information 3
Genes (53): AIFM1 ANXA2 BANF1 BRIX1 CNPY3 DEDD DHPS DHX8 DMTF1 DYRK1B EHBP1L1 FAM13A FBXW9 GAPDH GSS HNRNPF IP6K1 LIN37 LTBR MAP3K7 MED27 NKTR OCIAD2 PKN1 PKN2 PPWD1 PSMA4 PSMC4 RABGGTA RABGGTB RALY RELB RRP12 RUVBL2 SERTAD2 SHC1 SIRT2 SLC38A7 SP2 STX5 TBXAS1 THOC6 TMEM106B TMEM59 TNFRSF1A TPST1 TRIB1 TSPAN4 UBE2E1 VPS13D WDR25 ZNF438 ZNFX1

Column: 41598_2023_30892_MOESM3_ESM.xlsx-GSE140829-Unnamed_30
Caption: infection (Fig. 1a and Supplementary 1). Pathway Analysis of upregulated genes showed AGE-RAGE and p5**3**  Supplementary Information 3
Genes (54): ARL3 ARNT ATXN2L BID BRIX1 CINP CNPY3 CTNNBIP1 ELP4 FAM184A FBXO11 FBXW9 FOS FTO GAPDH GOT2 H2BC5 HNRNPC INO80B IP6K2 LIMS1 MED24 MLLT1 MTX3 NRDC NSUN5 OSBP PCK2 PGAM1 PLOD1 PPP1CC PPWD1 PSKH1 PTAFR RABGGTA RELT RPL10A RPL12 RPS27A SCLY SERBP1 SRSF7 SRSF8 STX5 TMBIM6 TRIB2 TTLL4 U2AF2 UNC45A ZBED4 ZGPAT ZNF341 ZNF668 ZNF79

Column: 41598_2023_30892_MOESM3_ESM.xlsx-GSE140829-Unnamed_31
Caption: infection (Fig. 1a and Supplementary 1). Pathway Analysis of upregulated genes showed AGE-RAGE and p5**3**  Supplementary Information 3
Genes (53): ADGRG1 ATXN2L BMF BRIX1 CCDC6 CNPY3 DHPS DMTF1 ECE2 EIF4ENIF1 EIF4H ELP4 FURIN G6PC3 GNL2 GRN HSPA1L IP6K1 IQSEC1 LENG8 MSL1 MUL1 NAE1 NCOR2 NOP58 OGT OSBP PGD PPP1CC PRAM1 PSMC4 RFXANK RPA2 RPLP1 RPS6 SEC22C SHC1 SLC38A7 SLC9A8 STYXL1 TBC1D9B TMEM94 TNFRSF14 TNFSF13 TOM1 TPST1 TRIM11 TTLL4 TUT1 U2AF2 WDR19 YY1 ZNFX1

Column: 41598_2023_30892_MOESM3_ESM.xlsx-GSE140829-Unnamed_32
Caption: infection (Fig. 1a and Supplementary 1). Pathway Analysis of upregulated genes showed AGE-RAGE and p5**3**  Supplementary Information 3
Genes (49): ADK BRPF1 CCNB1IP1 DHPS DHX8 DMTF1 EIF4H ERF FAH FBXW2 FURIN GOT2 GRB2 HMGN2 HNRNPA2B1 HSP90B1 HTT IP6K1 KAT2B LIN37 MBD2 MBOAT7 NSA2 OGT PIM2 PPP1R2 PRKAA1 PRPF6 PSKH1 RHBDD1 RPS27A RPS8 SERBP1 SNRPA SP2 SRSF7 SSB STAT5A TBKBP1 TFB1M TMEM59 TMEM94 TOM1 TSPAN32 U2AF2 UBAP2 UBP1 VPS13B ZNF646

Column: 41598_2023_30892_MOESM3_ESM.xlsx-GSE140829-Unnamed_33
Caption: infection (Fig. 1a and Supplementary 1). Pathway Analysis of upregulated genes showed AGE-RAGE and p5**3**  Supplementary Information 3
Genes (53): ANAPC7 ARL3 ATXN2L BABAM2 BCL2L12 BCLAF1 BRIX1 CINP CNPY3 CSNK1G1 CTCF DDX5 DMTF1 DPAGT1 E2F5 ECE2 FBXL6 FBXO11 FLNA G6PC3 GLYR1 HTT IP6K1 KHNYN MBD6 MBOAT7 NKAIN2 NOC4L NRDC OGT PCIF1 PCM1 PKN2 POLR2J3 PPP1CC PSMC1 PTPN6 RABGGTB RCOR3 RUVBL2 SLC39A3 SP2 SRSF8 TKT TSPAN32 UBAP2 UFD1 UNC45A VPS13B YIF1B ZNF419 ZNF438 ZNFX1

Column: 41598_2023_30892_MOESM3_ESM.xlsx-GSE140829-Unnamed_34
Caption: infection (Fig. 1a and Supplementary 1). Pathway Analysis of upregulated genes showed AGE-RAGE and p5**3**  Supplementary Information 3
Genes (50): AKAP8L ARL3 BCL6 CASP8 CCDC6 CCM2 CD151 CD63 CLPTM1 CNN2 CNPY3 DHPS EFTUD2 EIF4A2 ERGIC1 FAM13B FTO GAPDH INO80B IP6K2 LRRC8B LTV1 NEU1 NFE2L1 NGRN NOP58 NRDC NUDT21 OSBP PCM1 PHKB PPWD1 RABGGTB RAC2 RFXANK RORC RPS6 SAMD4B SDCBP SNRNP35 SRSF7 SRSF8 SSB STX5 THADA TRIM25 TUT1 UBE2E1 UFD1 ZNF408

Column: 41598_2023_30892_MOESM3_ESM.xlsx-GSE140829-Unnamed_35
Caption: infection (Fig. 1a and Supplementary 1). Pathway Analysis of upregulated genes showed AGE-RAGE and p5**3**  Supplementary Information 3
Genes (48): ACTB BCAS3 BTD CAP1 DMTF1 DPP9 ECE1 EIF4A1 FBXO11 FBXW2 GAPDH GRK6 GRN HCFC1R1 HMGN2 HNRNPA3 INO80B IP6K2 LTV1 NGRN NRDC ODF2 PEF1 PINK1 PKN1 PPWD1 RAB27A RABAC1 RABGGTB RELA RNASEK RORC RPS2 RRP12 SHC1 SLC25A3 SLTM SNN SP2 TOM1 TRAF6 TRIM52 UBC UBP1 WWP1 YEATS2 ZNF408 ZNF646

Column: 41598_2023_30892_MOESM3_ESM.xlsx-GSE140829-Unnamed_36
Caption: infection (Fig. 1a and Supplementary 1). Pathway Analysis of upregulated genes showed AGE-RAGE and p5**3**  Supplementary Information 3
Genes (52): ABI1 AKAP8L ANKRD12 ANPEP ATPAF1 ATXN2L BRIX1 BTN2A1 CCDC25 CPNE2 CRISPLD2 DGCR2 DHPS DNAJC9 ECE2 EDC3 FOXO1 GGPS1 GRB2 HNRNPAB HSP90B1 IFFO1 LIMS1 MBD6 NAGK NKTR NOC4L PACSIN2 PHKG2 POLR1H PRCC PRKAA1 RPS8 SERTAD1 SHC1 SLA SLC38A7 SLC39A1 SRSF7 TADA3 TBC1D14 TFB2M TFIP11 TLE3 TMEM120A TMEM41B TUT1 USP5 WDR24 WWP1 ZNF419 ZNF548

Column: 41598_2023_30892_MOESM3_ESM.xlsx-GSE140829-Unnamed_37
Caption: infection (Fig. 1a and Supplementary 1). Pathway Analysis of upregulated genes showed AGE-RAGE and p5**3**  Supplementary Information 3
Genes (52): ACTB AMD1 APEX2 ATXN7L3 BCAS3 BMF BRIX1 CORO1B CPNE2 DHPS DMTF1 EIF3E EIF4ENIF1 ELP4 FKBP1A GAPDH GGPS1 GLYCTK GNAI2 GNB1L HSP90AA1 HSP90B1 IP6K1 KRCC1 LAMP2 MDH1 MON1B NAE1 NAGK NCF1 NFKB2 NOL11 NOP58 PHF12 POLR1H RAB43 RIN3 RPL12 RPS6 SHLD2 SLC38A7 SP2 SRSF7 TADA3 TFIP11 THOC6 TRIM52 UFD1 USP5 VRK3 ZBTB45 ZNF341

Column: 41598_2023_30892_MOESM3_ESM.xlsx-GSE140829-Unnamed_38
Caption: infection (Fig. 1a and Supplementary 1). Pathway Analysis of upregulated genes showed AGE-RAGE and p5**3**  Supplementary Information 3
Genes (51): AKIRIN1 ARSA BABAM2 BCAS3 BCLAF1 BRIX1 CCDC97 CNOT3 CNPY3 CWC15 DHPS DMTF1 ECE2 G6PC3 GAA GNAI2 H2BC5 HNRNPAB IP6K1 LAPTM5 LENG8 LRTOMT MAP2K5 MAP3K11 MCRS1 NCF4 NHERF1 NOP58 NUDT21 OS9 PBXIP1 PHF5A POLDIP3 RAC2 SMARCC2 SNRPA1 SRSF7 SRSF8 STK10 TFB1M THADA TLE3 TMEM11 TMEM41A TMEM94 TNFRSF1B TRAF7 TRIM25 VPS13A ZGPAT ZNF419

Column: 41598_2023_30892_MOESM3_ESM.xlsx-GSE140829-Unnamed_39
Caption: infection (Fig. 1a and Supplementary 1). Pathway Analysis of upregulated genes showed AGE-RAGE and p5**3**  Supplementary Information 3
Genes (53): ACAT1 ACTN4 ARCN1 BCAS3 BMF BRIX1 CCDC6 CCDC97 CEP164 CREB1 DNAJB12 EIF3E EIF4ENIF1 FADS1 FBXO11 FBXW9 FLYWCH2 GAPDH GIT2 GPR108 H2BC12 HNRNPAB IP6K2 NAGK NDEL1 NOP58 NUDT21 PCM1 PGD PITPNM1 RABGGTA RELT RPS2 RTN2 SEC22C SERBP1 SHC1 SLC25A11 SP2 SRSF7 TBXAS1 TRIM23 TRIM27 TRIM52 UBP1 UBR4 UFD1 WDR1 ZBTB17 ZBTB40 ZNF408 ZNF419 ZNF655

Column: 41598_2023_30892_MOESM3_ESM.xlsx-GSE140829-Unnamed_40
Caption: infection (Fig. 1a and Supplementary 1). Pathway Analysis of upregulated genes showed AGE-RAGE and p5**3**  Supplementary Information 3
Genes (51): ABHD5 ABI1 ACBD3 ACTN4 AKAP8L AMD1 BMF CAP1 CCNL1 CNPY3 DDX23 DHPS DNAJB14 G6PC3 HSP90AA1 HSP90B1 IP6K1 LENG8 LTV1 MAEA MAP3K3 MCUB MRPS25 MRPS33 NAGK NRDC NUDT1 NUDT21 ODF2 OGT PCIF1 PINX1 PISD PKN1 POLDIP3 PRPS1 PSMC4 RNF31 RPS27A SDCBP SEC16A SH3GLB1 THADA THOC6 TOM1L2 TRIB1 TRIM25 TRIM52 U2AF2 UFD1 UROS

Column: 41598_2023_30892_MOESM3_ESM.xlsx-GSE140829-Unnamed_41
Caption: infection (Fig. 1a and Supplementary 1). Pathway Analysis of upregulated genes showed AGE-RAGE and p5**3**  Supplementary Information 3
Genes (51): ACP6 ADORA3 ADRM1 BABAM2 BMF BRIX1 CCDC82 CNPY3 DDX5 DHX8 DIAPH1 E2F5 FLYWCH2 G6PC3 GIT2 GTF3C5 H2BC12 HNRNPA2B1 HNRNPA3 KRCC1 MAP3K11 MLLT1 MRPL4 NFE2L1 NOP58 NSL1 OGA OGT PGD PPA1 PPP1R10 PPP1R12B PPWD1 RELT RFXANK RPL10A RPS6 RUVBL2 SERBP1 SLC32A1 SNRPA TFB2M TMEM179B TOM1L2 TRIM25 TSEN34 TSPAN32 UBAP2 UROS VPS13B ZNF668

Column: 41598_2023_30892_MOESM3_ESM.xlsx-GSE140829-Unnamed_42
Caption: infection (Fig. 1a and Supplementary 1). Pathway Analysis of upregulated genes showed AGE-RAGE and p5**3**  Supplementary Information 3
Genes (52): AKAP8L AKIRIN2 CABLES2 CNOT7 CSNK1D DMTF1 ECE1 EIF4A1 ETS2 FANCL FBXO11 FLYWCH2 G6PC3 GAPDH GOT2 HMGCS1 HNRNPA3 HNRNPAB INTS5 KCTD15 LONRF3 LRTOMT MLLT1 MON2 MRPL4 NFE2L1 OSBP PACSIN2 PAK1IP1 POLR2A PPA1 RFXANK SHC1 SLC10A3 SLC25A29 SLC3A2 SLC43A3 SLTM SNRPA SP2 STRN3 TAB1 TACC3 TFIP11 TM7SF2 TRIB1 UBAP2 UBE2E1 UFD1 VPS33B VPS72 YY1

Column: 41598_2023_30892_MOESM3_ESM.xlsx-GSE140829-Unnamed_43
Caption: infection (Fig. 1a and Supplementary 1). Pathway Analysis of upregulated genes showed AGE-RAGE and p5**3**  Supplementary Information 3
Genes (52): ABHD2 AHCYL2 AKAP8L ARNT BCAS3 BCKDK BCL6 CBX3 CNOT3 CNPY3 DHX8 DMTF1 ECE2 EIF4A1 FBXO8 GASK1B GPR108 INTS4 ITCH JPT1 LRTOMT MAP3K7 MAPK1 MON1B MYD88 NCK1 NECAP1 NRDC PCIF1 PCM1 PHKB PIM2 PPM1H PPP1R12B RALY RXRA SDF4 SHC1 SLC9A8 SNRPD2 SP2 SSB SUPT4H1 TAX1BP1 THOC5 TOM1 TRIB1 TRIM39 VPS72 ZFAND3 ZNF408 ZNF419

Column: 41598_2023_30892_MOESM3_ESM.xlsx-GSE140829-Unnamed_44
Caption: infection (Fig. 1a and Supplementary 1). Pathway Analysis of upregulated genes showed AGE-RAGE and p5**3**  Supplementary Information 3
Genes (51): ABHD2 AGGF1 ATP2A2 BABAM2 BCAS3 BCL6 BTD DNAJA1 DYRK2 EEF1B2 EIF3E GAA GNB1L HERC3 HNRNPAB HSP90B1 IDH3B IDH3G KHNYN KIF1B KPNA1 LRTOMT MAP3K3 MRPL4 MRPS10 MSRA NEMP1 NEU1 NFE2L1 OGT OSBP PAK1IP1 PBXIP1 PCK2 POLM PPP1R12C PPWD1 RCOR3 RPS6 S100A4 SHLD2 SKIC3 SLC39A1 SLC9A8 TADA3 TBXAS1 TMBIM6 TMOD4 TRIM25 UFD1 ZNF438

Column: 41598_2023_30892_MOESM3_ESM.xlsx-GSE140829-Unnamed_45
Caption: infection (Fig. 1a and Supplementary 1). Pathway Analysis of upregulated genes showed AGE-RAGE and p5**3**  Supplementary Information 3
Genes (50): ACADM AGTRAP ARL3 BABAM2 BMF CCM2 CRISPLD2 DOK2 ECE2 EHBP1L1 EIF3H FBXO11 FBXO8 GAPDH GET4 GRB2 IFFO1 INSIG1 KEAP1 KIF20B LENG8 MAP3K7 MAPK14 MBOAT7 MGRN1 MLLT1 MRPS31 NFE2L1 NOL11 OGT OTUD4 PAK1IP1 PEF1 PPA1 PPWD1 PRKCSH RABGGTA RPS8 SLC39A3 SNRPC TFB1M TYROBP VPS13D VPS53 WDR1 YWHAE ZBTB40 ZNF408 ZNF419 ZNF644

Column: 41598_2023_30892_MOESM3_ESM.xlsx-GSE140829-Unnamed_46
Caption: infection (Fig. 1a and Supplementary 1). Pathway Analysis of upregulated genes showed AGE-RAGE and p5**3**  Supplementary Information 3
Genes (52): ACADM AKAP11 AMD1 ANKRD12 APTX BABAM2 CSNK1G1 DNAJB11 ECE2 EHBP1L1 EIF4A1 ETS2 FBXL6 FLYWCH2 FTO GAPDH GLB1 GPR84 GPR85 GRB2 HNRNPA3 IP6K1 KDM5C LTV1 MAFF MLLT1 MRPS33 NDEL1 NEMP1 OSGEP PCM1 PIK3CB PINX1 PRCC PSKH1 RALA RPS3A RPS6 STRN3 TBC1D14 TFB1M TPT1 TRIM27 U2AF2 UBTF UNC45A USF1 USP5 VPS13D ZNF319 ZNF408 ZNF644

Column: 41598_2023_30892_MOESM3_ESM.xlsx-GSE140829-Unnamed_47
Caption: infection (Fig. 1a and Supplementary 1). Pathway Analysis of upregulated genes showed AGE-RAGE and p5**3**  Supplementary Information 3
Genes (51): ACAT1 ACTB AGPAT3 ATPAF2 ATXN2L BTD CAP1 CCNL1 CDC26 CHD1 CNPY3 CORO1B DHPS DNAJA1 ECE2 EHBP1L1 EIF3H ERF FBXW9 GORASP1 GPR108 HSP90AA1 HSP90B1 KCTD21 KEAP1 MAP3K11 MBOAT7 MLLT1 NEU1 PAK1IP1 PBXIP1 PCID2 PDCL3 PEF1 PGM1 PHKG2 PINX1 POLR1H PRKCSH RABGGTB RAC2 REPIN1 SDF4 SHLD2 SNRPA1 SNX2 STK40 TBC1D24 THADA TRIM11 VPS13D

Column: 41598_2023_30892_MOESM3_ESM.xlsx-GSE140829-Unnamed_48
Caption: infection (Fig. 1a and Supplementary 1). Pathway Analysis of upregulated genes showed AGE-RAGE and p5**3**  Supplementary Information 3
Genes (50): AHCYL2 AKIRIN2 BRIX1 CAP1 CCDC97 CCR7 CDC26 CERKL CHERP COMMD3 DHPS DHX8 DNAJB14 DVL2 EIF4H FBXO8 GGPS1 GNG5 HNRNPAB KIF3B LTV1 MLLT1 MUL1 NAGPA NEU1 NHERF1 PCID2 PGD PHKG2 PITPNC1 RABGGTB RBM43 RELA RNF26 SERTAD2 SH2D3C SIGMAR1 SINHCAF SLC9A8 SP2 SREBF1 TFB2M TRA2B TSPAN4 UFD1 VPS13B WDFY4 ZNF408 ZNF513 ZNF668

Column: 41598_2023_30892_MOESM3_ESM.xlsx-GSE140829-Unnamed_49
Caption: infection (Fig. 1a and Supplementary 1). Pathway Analysis of upregulated genes showed AGE-RAGE and p5**3**  Supplementary Information 3
Genes (47): ADAM15 ARNT AURKA BCAS3 BRPF1 CDC26 CNOT3 CNPY3 CTSA DENR DNAJB12 DUSP19 DYM EIF4A2 FBXO11 GIT2 GOT2 GPR108 HNRNPA3 INTS4 LRTOMT MGRN1 MOGS MRPS25 NEU1 NUDT1 PACSIN2 PLAUR PNRC2 RALY RELT SHLD2 SLC32A1 SLTM SNN SNRPA SNRPA1 SREBF1 TCHP TFIP11 TMEM11 TSG101 U2AF2 USE1 YDJC ZBED5 ZBTB17

Column: 41598_2023_30892_MOESM3_ESM.xlsx-GSE140829-Unnamed_50
Caption: infection (Fig. 1a and Supplementary 1). Pathway Analysis of upregulated genes showed AGE-RAGE and p5**3**  Supplementary Information 3
Genes (49): BRMS1 CHERP CNN2 CSNK1D CTSA DHPS DVL2 EIF4A1 EIF4H ETS2 FBXW2 G6PC3 GAA GAPDH GBA1 GPAA1 HNRNPAB IL16 INSIG1 KIF26B LRTOMT MAFF MMP9 MON1B MYO9B NAGK NEMP1 PAK1IP1 PCK2 PLEC POLD1 RALA RBBP4 RPL36 SEC22C SLC10A3 SNRPD2 TAX1BP1 TBC1D20 TFB2M TMEM50B TNFRSF1A TOM1L2 TRAF7 TRAPPC9 TRIM23 UBE2F ZNF408 ZNF775

Column: 41598_2023_30892_MOESM3_ESM.xlsx-GSE140829-Unnamed_51
Caption: infection (Fig. 1a and Supplementary 1). Pathway Analysis of upregulated genes showed AGE-RAGE and p5**3**  Supplementary Information 3
Genes (48): ACER3 ACTB ARRDC3 AURKA BRIX1 CDC26 CLK3 DMTF1 DNAJB11 DNAJC8 DNAJC9 E2F5 EEF1B2 GALT HNRNPA2B1 IL7R INTS4 ITCH LENG8 MAP3K11 MAP7D1 MON1B MRPS10 MRPS31 MRPS33 MYD88 NDEL1 PAK1IP1 POLR2A PRCC PRPS1 RPL35 SLC10A3 SLC25A3 SNRPB2 SP2 SPG21 STK40 SYPL1 TADA3 TFB2M TMBIM6 TRAF5 TRAF7 ZFP1 ZNF646 ZNF668 ZNRD2

Column: 41598_2023_30892_MOESM3_ESM.xlsx-GSE140829-Unnamed_52
Caption: infection (Fig. 1a and Supplementary 1). Pathway Analysis of upregulated genes showed AGE-RAGE and p5**3**  Supplementary Information 3
Genes (50): AATF AKAP13 ANKRD10 CCDC97 CEP164 CNOT3 CRYZ CSNK1D CTBP1 CTDSP1 DDX5 DHFR2 EIF4A1 EXOSC4 FBXL6 GAPDH GGPS1 GOT2 GRK6 GTF3C5 HERC3 HNRNPA2B1 HTRA2 HYAL3 LARS1 MIS12 MRPS31 NFE2L1 NOP58 PAK1IP1 PCID2 PCM1 PEF1 POLR2L PRKAA1 RAB1B RALB RWDD1 RXRA SLTM SNRPA SNRPB2 TAB1 TADA3 TFB2M TSPAN32 U2AF2 USE1 ZFAND3 ZNF646

Column: 41598_2023_30892_MOESM3_ESM.xlsx-GSE140829-Unnamed_53
Caption: infection (Fig. 1a and Supplementary 1). Pathway Analysis of upregulated genes showed AGE-RAGE and p5**3**  Supplementary Information 3
Genes (49): ABHD2 ADAM15 AHCYL2 AKAP11 ATP2A3 ATPAF2 BCAS3 CCDC59 CD59 CEP164 DHCR7 DNAJB12 DYM ELAC2 ELF1 FBXO8 HACD3 HNRNPA3 IP6K1 IRF2BP2 MAP3K3 MON1B MRPS31 NDRG1 NSL1 PEPD PHKG2 PIBF1 QSOX1 RGS14 RWDD1 SCAND1 SH3BP1 SNRPD2 SPTLC2 SS18L2 SSB TAX1BP1 THADA TNFRSF1A TRIM52 U2AF2 UBE2N UBTF USF2 ZBTB40 ZBTB45 ZFAND3 ZNF655

Column: 41598_2023_30892_MOESM3_ESM.xlsx-GSE140829-Unnamed_54
Caption: infection (Fig. 1a and Supplementary 1). Pathway Analysis of upregulated genes showed AGE-RAGE and p5**3**  Supplementary Information 3
Genes (51): AKAP13 AKAP8L AKIRIN1 BAD CAP1 CCDC124 CCNL1 CCT7 DDX5 DYRK2 EIF3H EIF4H ETS2 FBXO8 GPR84 HNRNPAB HSP90B1 KDELR1 KIF1B LRRC8B MAPK14 MGRN1 MKKS MSN NKIRAS2 NSL1 PCM1 PEX13 PHAX PITPNC1 POLR2A RAB20 RABGGTB RAD9A RAE1 RELA RER1 STK40 TAX1BP1 TBC1D20 TFB1M TFIP11 TMBIM6 TNPO2 TRIM23 TRIM25 TRIM8 UFD1 WTAP YIF1B ZNF775

Column: 41598_2023_30892_MOESM3_ESM.xlsx-GSE140829-Unnamed_55
Caption: infection (Fig. 1a and Supplementary 1). Pathway Analysis of upregulated genes showed AGE-RAGE and p5**3**  Supplementary Information 3
Genes (50): ACOX1 AKAP11 AMD1 ARB2A ATPAF2 BCAS3 BIRC3 BMF BTD CCDC59 COASY CSPP1 DSTYK EEF1B2 EIF3E FKBP1A FRAT1 GIT2 GNB2 KIF13B LMF2 MAP3K11 MAPK1 MAPRE3 MCM7 MOGS MRPS33 MRTFA MYO1F N4BP2L2 NEMP1 NOP58 NUDT1 OS9 PEX13 PEX14 PITPNC1 PLEC POLR2L RBM42 SDF4 TBC1D25 TMEM120A TNFRSF12A TNFRSF1A TSG101 U2AF2 USF1 YDJC ZNF668

Column: 41598_2023_30892_MOESM3_ESM.xlsx-GSE140829-Unnamed_56
Caption: infection (Fig. 1a and Supplementary 1). Pathway Analysis of upregulated genes showed AGE-RAGE and p5**3**  Supplementary Information 3
Genes (50): ACADM AMOTL2 ANG ATPAF2 BRPF1 BTD CCT7 CDC26 DDX5 DHX8 ECE2 EIF3H ELF1 FLYWCH2 GALT GFOD1 GPR108 GPR132 HMGCS1 HNRNPA2B1 HNRNPA3 HTRA2 KCTD21 KHDC4 LTV1 MBOAT7 MSL1 NDUFB5 NFE2L1 NGRN OS9 PCID2 PCM1 PDCL3 PHKB POLR2A PPA1 PRF1 PTOV1 RAE1 RALA RHOQ RPA2 SDF4 SLC25A11 SLTM TFB2M TOMM70 TXN2 VPS18

Column: 41598_2023_30892_MOESM3_ESM.xlsx-GSE140829-Unnamed_57
Caption: infection (Fig. 1a and Supplementary 1). Pathway Analysis of upregulated genes showed AGE-RAGE and p5**3**  Supplementary Information 3
Genes (49): ADRM1 ANXA5 ATPAF2 CCDC59 CTSD DDX18 DNAJA2 EIF4A2 FBXL6 GFOD1 GGPS1 GIT2 HNRNPA2B1 HTRA2 LNPK MGRN1 MIS12 MON2 NECAP1 NEU1 NOP58 ODF2 PCID2 PCIF1 PINX1 PITPNM1 POR PRCC RAD9A RALB RALY SDHA SEC22C STK40 TACC3 TAF6 TFB2M TNPO2 TRAF6 TRAPPC9 TRIM11 TRIM25 TRIM39 TSC22D3 TSPAN4 YIPF3 ZDHHC3 ZMYND11 ZNF408

Column: 41598_2023_30892_MOESM3_ESM.xlsx-GSE140829-Unnamed_58
Caption: infection (Fig. 1a and Supplementary 1). Pathway Analysis of upregulated genes showed AGE-RAGE and p5**3**  Supplementary Information 3
Genes (48): ACVR1B AGPAT1 AKAP8L APTX ASAH1 ATP2A3 ATPAF2 CCDC97 CEP192 COPS6 DNAJB12 DOK2 DPAGT1 EIF3H EIF4A1 FHOD1 FURIN GNAI2 HACD3 HNRNPA3 HNRNPAB HSP90AA1 MAP7D1 MON1B MRPS25 MRPS33 MYO9B NFKB2 NUP37 OSGEP PFN1 PIBF1 PPM1G PRCC RALY RASSF5 REV1 RPRD2 SHLD2 SP2 TAF6 TMBIM6 TRAF2 TTC14 UBE2W WDR5 ZBED5 ZDHHC12

Column: 41598_2023_30892_MOESM3_ESM.xlsx-GSE140829-Unnamed_59
Caption: infection (Fig. 1a and Supplementary 1). Pathway Analysis of upregulated genes showed AGE-RAGE and p5**3**  Supplementary Information 3
Genes (45): ADD1 ADSS2 BANF1 BCAS3 CCT7 CNOT3 CPNE2 DCUN1D1 DNAJB11 DNAJC8 EHBP1L1 EIF3E FAM234A FBXO8 FKBP1A GAA HNRNPA2B1 HNRNPAB IFFO1 NECAP1 PAK1IP1 PCK2 PDCL3 POLE3 RAE1 RNF4 RPRD2 SERTAD1 SHLD2 SNAI3 SNX2 SP2 STK40 TBC1D24 TPT1 TRAF7 TSPAN32 TXN2 UBE2F USE1 USF2 USO1 YDJC ZDHHC3 ZNF761

Column: 41598_2023_30892_MOESM3_ESM.xlsx-GSE140829-Unnamed_60
Caption: infection (Fig. 1a and Supplementary 1). Pathway Analysis of upregulated genes showed AGE-RAGE and p5**3**  Supplementary Information 3
Genes (47): AGPAT2 BABAM2 CABLES2 CCT7 CEP164 CNST COMMD3 COX6B1 DHRS7B EIF4A2 ELAC2 EPOR FBXO8 G6PD GNAI2 GTF3C5 HMGCS1 IFFO1 INTS4 ITCH LOXL3 LRRFIP1 MAP3K11 MAP3K3 MKKS MRPS10 NEU1 NFE2L1 NIBAN3 NOP58 NUDT1 PCID2 PNRC2 PRKAA1 REV1 SGF29 SH3BP1 SLC25A11 SMARCC2 SNRPD2 STARD10 TACC3 TBC1D24 TSG101 TSPAN4 UBA1 ZDHHC16

Column: 41598_2023_30892_MOESM3_ESM.xlsx-GSE140829-Unnamed_61
Caption: infection (Fig. 1a and Supplementary 1). Pathway Analysis of upregulated genes showed AGE-RAGE and p5**3**  Supplementary Information 3
Genes (43): ACOX1 ADD1 AGTRAP AIDA APTX CCNB1IP1 CCNL1 CDC26 CSNK1D DCAF15 DNAJB12 DPAGT1 DYM EIF3E EIF3H EIF4A1 EIF4H ELAC2 EXOSC4 GLB1 GRK6 GSN GTPBP1 HTRA2 IDH3G MAP3K3 MON1B NDUFB5 NUP214 PAFAH2 PINX1 PTPN6 RCOR3 SERTAD1 SLC25A1 TAPBP TCIRG1 TFB1M TFIP11 TRIM11 TXN2 UFD1 ZFAND3

Column: 41598_2023_30892_MOESM3_ESM.xlsx-GSE140829-Unnamed_62
Caption: infection (Fig. 1a and Supplementary 1). Pathway Analysis of upregulated genes showed AGE-RAGE and p5**3**  Supplementary Information 3
Genes (46): ACTB AKAP8L BACH2 BANF1 CAP1 CCM2 CD63 CNN2 CTSA DHRS7B DHX8 DNAJB12 DNAJB14 DNAJB6 EEF1B2 EIF3E EIF4A1 EIF4A2 FBXL6 FLYWCH2 GBF1 GET4 GNB1L GRB2 LRPAP1 LTV1 NCOR2 PACSIN2 PCIF1 PLEC PLEKHA1 POLR2H PPA1 QTRT2 RELB SEC24C SERTAD2 TFB1M TRAF2 TRAF7 TRIM23 UBP1 UFD1 USF1 YIF1B ZNF646

Column: 41598_2023_30892_MOESM3_ESM.xlsx-GSE140829-Unnamed_63
Caption: infection (Fig. 1a and Supplementary 1). Pathway Analysis of upregulated genes showed AGE-RAGE and p5**3**  Supplementary Information 3
Genes (46): AKAP13 BRMS1 CSNK1D DPAGT1 GIT2 HTRA2 ITM2B KAT2B KEAP1 LRTOMT LTV1 MIB2 MON1B MRPL4 MRPS33 NAIF1 NDUFV3 NOL11 NOP58 OSGEP PANK2 PCID2 PHF12 RALB RCOR3 ROPN1L RPL10A SCAND1 SDHA SEC24C SKIC3 SLC25A3 SLC3A2 SNRPD2 SPG21 TAB1 TACC3 TBC1D14 TFB2M TMBIM6 TRIB1 TRIM25 USE1 WDR81 WDR83 YDJC

Column: 41598_2023_30892_MOESM3_ESM.xlsx-GSE140829-Unnamed_64
Caption: infection (Fig. 1a and Supplementary 1). Pathway Analysis of upregulated genes showed AGE-RAGE and p5**3**  Supplementary Information 3
Genes (46): AHCYL2 AKAP11 AKAP8L APTX BCL10 CCDC97 CCNL1 CD59 CDK5RAP2 CRTC2 CTDSP1 DNAJB12 EIF4A1 GFOD1 GPATCH4 HDAC10 HNRNPAB KLHL18 LARS1 LNPK MKKS MON1B MTF1 NOL11 NPEPPS NUP98 PAK1IP1 PCIF1 PDS5A POLD1 RBM27 RNGTT RPS14 SLC3A2 SNRPD2 SUPT4H1 TAX1BP1 TBC1D20 TECR TRAM1 TXN2 UBE2C YIPF3 ZBTB40 ZNF513 ZNF646

Column: 41598_2023_30892_MOESM3_ESM.xlsx-GSE140829-Unnamed_65
Caption: infection (Fig. 1a and Supplementary 1). Pathway Analysis of upregulated genes showed AGE-RAGE and p5**3**  Supplementary Information 3
Genes (46): ADD1 AKAP13 ARID4A ARRDC3 ATPAF2 BCAS3 BRMS1 CCDC124 CCNB1IP1 CCNL1 CNST DCAF15 DDX41 DDX5 DPAGT1 DYM EIF3E FAM120AOS GNB1L GNB2 HMGN2 HYAL2 LENG8 MICAL1 MRPL4 MRPS10 MRPS33 MRTFA PAK1IP1 PPP1CA PRDM10 PRKCB RBM25 RPL18A RPS16 SMARCC2 SNRPD2 SSB TBC1D24 TDG TMEM41B UBA1 UNC93B1 WDR25 YIPF3 ZNF84

Column: 41598_2023_30892_MOESM3_ESM.xlsx-GSE140829-Unnamed_66
Caption: infection (Fig. 1a and Supplementary 1). Pathway Analysis of upregulated genes showed AGE-RAGE and p5**3**  Supplementary Information 3
Genes (44): AATF ACOX1 BCAS3 BRMS1 CAPN7 CCNL1 CDC26 CEP192 CHD4 CLN3 CSNK1D DDX18 DDX55 DNAJB11 DNAJB12 EIF4A1 FKBP1A GRN HNRNPAB MLLT1 MRPS31 MRTFA NEMP1 NFATC3 NUP88 PCM1 PHOSPHO2 PTGES2 RHOA RPRD2 SLC3A2 TBC1D25 TFB2M TLE3 TRAF2 TSG101 TSPAN4 UBE2N UNC13D URGCP XRN1 ZBTB45 ZFPL1 ZNRD2

Column: 41598_2023_30892_MOESM3_ESM.xlsx-GSE140829-Unnamed_67
Caption: infection (Fig. 1a and Supplementary 1). Pathway Analysis of upregulated genes showed AGE-RAGE and p5**3**  Supplementary Information 3
Genes (44): ADCY4 AGPAT1 AKAP11 CYLD DDX55 DENR DHRS7B DNAJB11 GBA1 GFOD1 HNRNPA2B1 ITCH KIF1B KLHL12 NECAP1 NOL11 OSCAR PEPD PEX13 PITPNC1 PNRC2 PPM1G PRKCD RALA RECQL REPIN1 RPS12 RPS14 RPS6 SDF4 SLC3A2 SLTM TBC1D20 TBC1D25 TDG TLN1 TMBIM6 TRIM13 TRIM23 TRIM25 USF2 WDR53 WIPI1 ZBED4

Column: 41598_2023_30892_MOESM3_ESM.xlsx-GSE140829-Unnamed_68
Caption: infection (Fig. 1a and Supplementary 1). Pathway Analysis of upregulated genes showed AGE-RAGE and p5**3**  Supplementary Information 3
Genes (45): APTX ARL2BP ARRDC3 ATPAF2 BNIP3 BTD CNN2 DCTN2 DDX5 DENND1A DNAJB11 DYRK1B E2F5 EIF4A1 GNAI2 GNG5 GTPBP4 HIGD1A HTRA2 IRF2BP2 IRF8 MKKS NUCKS1 PAK1IP1 PCIF1 PCM1 PFN1 PPP1R12B RAB24 RNF31 RNF4 RPL18A RUNX1 SDF4 SEC24C SEC63 SLC3A2 STAT5A STK40 SUPT6H TALDO1 TRA2B TRIB1 ZFAND3 ZNF341

Column: 41598_2023_30892_MOESM3_ESM.xlsx-GSE140829-Unnamed_69
Caption: infection (Fig. 1a and Supplementary 1). Pathway Analysis of upregulated genes showed AGE-RAGE and p5**3**  Supplementary Information 3
Genes (47): ACTB AKAP11 ARID4B ARL2BP BTK CAP1 CCDC124 CD63 CDKN2B CDR2 CYTH2 DDX5 DHX8 DNAJB14 ERF GAPDH GPR132 GRK6 GTF3C5 H3C12 HERC3 HNRNPR MRPS18C NAIF1 NDRG1 OS9 PLEC PNKP POLR2H RALB RNF24 RPS18 SHLD2 SKIC3 SLTM TACC3 TDG TNFSF14 TRA2B TRIB1 TSG101 UBC UBE2H URGCP USF2 WDR33 XRN1

Column: 41598_2023_30892_MOESM3_ESM.xlsx-GSE140829-Unnamed_70
Caption: infection (Fig. 1a and Supplementary 1). Pathway Analysis of upregulated genes showed AGE-RAGE and p5**3**  Supplementary Information 3
Genes (47): AATF ACVR1B ADD1 AGGF1 AMFR ATG2A BCL10 CCDC77 CDC26 CLK1 CNST CUX1 DDX23 DEF8 DGUOK DOLK ERCC1 GBA1 GPD1L GRB2 GRK6 GTF3C1 H3C12 INSIG1 INTS4 KAT2B KIF20B MAP3K3 MLLT1 NDUFV3 NEU1 OS9 PHF12 PIBF1 POLE3 PPFIA1 RALY RER1 RPS6KA1 SDF4 TBC1D20 TFB2M TRIM25 TSPAN4 TTC14 USO1 ZBED5

Column: 41598_2023_30892_MOESM3_ESM.xlsx-GSE140829-Unnamed_71
Caption: infection (Fig. 1a and Supplementary 1). Pathway Analysis of upregulated genes showed AGE-RAGE and p5**3**  Supplementary Information 3
Genes (46): AGPAT3 ASB6 CABLES2 CCNB1IP1 CD3D CFP CRTC2 CSPP1 CTSD DCAF15 DDX5 DENND1A DHX15 FADD GIT2 GNB1L GNB2 GNG5 LSP1 MARK3 MBOAT7 MON1B MRPS33 NEMP1 NOL11 OS9 PCIF1 PLCB2 PPP1R2 PRCC RAB27A RNH1 RPL5 RSBN1 SCAND1 SLC3A2 SLC4A2 SUPT4H1 TMEM179B TRIB1 TRIM25 TRIM27 UBA1 UBE2H USF1 YWHAE

Column: 41598_2023_30892_MOESM3_ESM.xlsx-GSE140829-Unnamed_72
Caption: infection (Fig. 1a and Supplementary 1). Pathway Analysis of upregulated genes showed AGE-RAGE and p5**3**  Supplementary Information 3
Genes (45): ANKZF1 ARPC1B ASAH1 ATPAF2 AURKA BABAM2 BANP CBS CCT5 CCT7 CDKN2D COX6B1 CSPP1 DDX41 DDX5 DHX8 FCHO1 GPATCH4 H4C8 IRF2BP2 KLHL12 LIAS MAPK14 MGAT4B MKKS MON1B MON2 MRPS31 PCM1 POLE3 PRKCSH RBM42 RECQL REPIN1 RPL10A RPS12 SDF4 SLC3A2 SPTLC2 TP53INP2 TXN2 UBE2W VPS16 WDR83 ZFPL1

Column: 41598_2023_30892_MOESM3_ESM.xlsx-GSE140829-Unnamed_73
Caption: infection (Fig. 1a and Supplementary 1). Pathway Analysis of upregulated genes showed AGE-RAGE and p5**3**  Supplementary Information 3
Genes (44): AGPAT1 ARRDC3 CIC CNST DDX55 DNAJB11 EEF1B2 FAM120AOS GAA GET4 GIT2 HIGD1A HNRNPF HNRNPR INTS4 KIF1B LAPTM5 MAP3K3 MRPS25 MRTFA MYO9B NOP58 OS9 P2RX1 PAK1IP1 PANK2 PFN1 POLD3 POLR2A R3HDM1 RNF26 RTTN SDCBP SDF4 SKIC3 SLC4A2 SUPT4H1 TDG TM7SF2 TRIB1 UBE2N USF1 WDR19 ZZZ3

Column: 41598_2023_30892_MOESM3_ESM.xlsx-GSE140829-Unnamed_74
Caption: infection (Fig. 1a and Supplementary 1). Pathway Analysis of upregulated genes showed AGE-RAGE and p5**3**  Supplementary Information 3
Genes (46): ACOT9 AKAP11 ARL2BP BRWD1 BTD CBS CEBPZ CMKLR1 CNST COMMD3 COQ10B CYTH2 DDX18 DDX5 DDX55 ELP4 FXR1 GALT GBA2 GIT2 GRB2 H4C3 HNRNPA3 HNRNPAB INTS5 MAN2A2 MKKS MMUT NDRG1 OSGEP PCID2 PEX14 PIK3R5 PINX1 POLR2L RAB11B RBM45 STK40 TFB2M TLE3 TPI1 USF2 WDR91 ZFAND3 ZNFX1 ZNRD2

Column: 41598_2023_30892_MOESM3_ESM.xlsx-GSE140829-Unnamed_75
Caption: infection (Fig. 1a and Supplementary 1). Pathway Analysis of upregulated genes showed AGE-RAGE and p5**3**  Supplementary Information 3
Genes (44): ACADM ACOT7 ACOX1 AGPAT1 AGTRAP CAP1 CD14 COX6B1 CSF3R DCTN2 DNAJB14 DYRK2 EIF4A1 EPOR GNG5 H4C8 HIGD1A HNRNPC ITCH MON1B MON2 NCOR1 NCOR2 NECAP1 NOL11 NUP214 PCIF1 PHF5A POLD1 PTDSS2 RALB RELA RPL18A RPL22 RPL29 RPS14 SLTM TARDBP TLN1 TMTC4 TXNRD1 UBC ZNF174 ZNF319

Column: 41598_2023_30892_MOESM3_ESM.xlsx-GSE140829-Unnamed_76
Caption: infection (Fig. 1a and Supplementary 1). Pathway Analysis of upregulated genes showed AGE-RAGE and p5**3**  Supplementary Information 3
Genes (43): ATP6V1B2 CD63 CLK1 COX6B1 CTSD CYTH2 DDX23 DDX41 DDX5 DHRS7B GPATCH4 H4C3 HNRNPA2B1 HNRNPR KAT2B LONP1 MAP2K7 MARK3 MKNK1 MYO9B N4BP2L2 NAGK NOL11 PNRC2 PRKCB RAB3D RPS18 RRP12 SAP130 SERTAD1 SLC3A2 SREBF1 TMEM179B TRA2B TRIB1 UNC13D VPS18 VPS25 WDR24 WDR75 ZBED4 ZBED5 ZFAND3

Column: 41598_2023_30892_MOESM3_ESM.xlsx-GSE140829-Unnamed_77
Caption: infection (Fig. 1a and Supplementary 1). Pathway Analysis of upregulated genes showed AGE-RAGE and p5**3**  Supplementary Information 3
Genes (45): ADSL AKAP11 APTX ARMC1 AURKA CBX3 CCT7 CWC27 DDX18 DDX5 DNAJA2 GALT GNL2 GRK6 H4C3 HMGN2 HNRNPR HOXC6 JMJD6 LAT2 MRPS33 NEMP1 NEU1 NKIRAS2 PCK2 PPP1R2 PPP2R5D RELB RIC8A RPS25 S100A11 SCNM1 SLC4A2 SPTLC2 TAF6 TDG TFB2M TMEM179B TRA2B TRIM25 TRIM39 UBE2W UBP1 USF1 ZFAND1

Column: 41598_2023_30892_MOESM3_ESM.xlsx-GSE140829-Unnamed_78
Caption: infection (Fig. 1a and Supplementary 1). Pathway Analysis of upregulated genes showed AGE-RAGE and p5**3**  Supplementary Information 3
Genes (46): ACADM ALDOA APBB1IP ATP6V0E1 BABAM2 BST1 CLEC2D CSPP1 CTSA DCP1A DGUOK DOLK DYRK2 EEF1B2 GALNT10 GIT2 HMGCL HNRNPR IRF2BP2 KIF1B MAP3K3 MVD PACSIN2 PDCL3 PIBF1 PLRG1 POLD3 PPP1CC RALY RECQL REV1 RNF115 RNH1 RPL10A RPL41 RPS29 SHLD2 SLTM TAF6 TAX1BP1 THOC2 TSG101 UBN1 URGCP WDR81 ZMYM3

Column: 41598_2023_30892_MOESM3_ESM.xlsx-GSE140829-Unnamed_79
Caption: infection (Fig. 1a and Supplementary 1). Pathway Analysis of upregulated genes showed AGE-RAGE and p5**3**  Supplementary Information 3
Genes (47): AATF ARRDC1 ATP2A2 ATPAF2 BNIP3 CDK5RAP2 CEBPA CHCHD7 CHMP1A CLN3 CNST CSGALNACT2 DDX17 DEDD DIAPH1 DNAJB12 EIF4A2 ERCC1 FZD2 GBF1 GPAA1 HADHB HTRA2 IFT38 ITCH LNPK MRPS33 NFATC3 PAFAH2 POR R3HDM1 RAB2A RBM23 RCOR3 REV1 SCAND1 SLC43A3 SLTM SS18L2 STIM1 STK11IP STK40 TPT1 UBE2C UBE2F VPS25 WDR75
